Paper: PMC6119822
Gene lists read by software from the paper's tables and supplementary files (Rummagene). Names were converted to human gene symbols, whatever the organism studied; row order is not kept.

Column: Table_1.XLSX-GeneMasterScratch-Gene_or_Region
Caption: Supplementary Table **S1**  Targeted regions including provisional and confirmed loci associated with AD and related phenotypes  Click here for additional data file
Genes (85): ABCA7, ACE, AKAP9, APOE, APP, BIN1, BTNL2, C1QTNF4, CABCOCO1, CASS4, CD2AP, CD33, CELF1, CIDEC, CLU, COBL, CR1, DSG2, ECHDC3, EFNA4, EHD1, EPHA1, EPHA5, EPHB3, ERBB4, FERMT2, FKBP15, HBEGF, HLA-A, HLA-DQA1, HLA-DQB1, HLA-DRA, INPP5D, KIF21B, LRRC37A, LRRC37A2, M6PR, MEF2C, MS4A2, MS4A3, MS4A4A, MS4A6A, MS4A6E, NACA2, NFIC, NME8, OOSP2, PICALM, PLEKHM1, PLXNA4, PLXNC1, PTK2B, RAB7A, RIN3, SEMA3C, SEMA3D, SEMA3F, SEMA4B, SEMA4F, SEMA4G, SEMA6A, SLC10A2, SLC2A4, SLC38A4, SLMAP, SNX1, SNX2, SNX3, SNX5, SNX6, SORCS1, SORCS2, SORCS3, SORL1, SORT1, TSPOAP1, UNC5C, USP6NL, VPS26A, VPS26B, VPS29, VPS35, WASHC2C, WASHC4, WASHC5

Column: fnins-12-00592.nxml--Gene
Caption: Table **9**  Nominally significant gene-based burden tests of association with ADKANSL1TRIM35PLEKHM1MS4A6EPTK2BPILRACNN2
Genes (7): CNN2, KANSL1, MS4A6E, PILRA, PLEKHM1, PTK2B, TRIM35
